Paper: PMC13587483
Source: Rummagene, which extracts columns of genes from supplementary tables. Genes are given as human symbols even where the study used another organism, and not in the table's order.

Column: 12916_2026_5020_MOESM1_ESM.xlsx-Table_S2_-_bulk_RNA-seq-Sample_ID
Genes (6): C4A, C2, C3, C5, ARHGEF15, C6

Column: 12916_2026_5020_MOESM1_ESM.xlsx-Table_S3_-_DEGs_NEBULA-Gene_Name
Genes (102): CEP295, AKR1C1, ENTPD1, PLCL2, MLXIPL, PPIC, TPRG1, MEI1, PEMT, MACROD2, ALCAM, HAUS1, B4GALT7, PARP11, MMP12, ZNF629, SIK1, NDUFAF1, SMARCA2, TIMP2, PIK3CG, DRP2, RUNX3, SLIT3, CCDC38, SERPINB2, RIGI, SLFN11, NKAPL, RUVBL1, GALNT5, GALNT18, DPH5, TSACC, ATP8B4, DBT, SH3BGRL, SLC8A1, C2CD2, KCNQ5, C9orf40, AMY2B, TMEM14A, SMC2, IFIT3, TDRP, SPDYE5, WFS1, FHOD3, KCNK5, HTRA1, SHANK3, RABIF, AKR1C2, NCAM1, ZNF696, GASK1B, XDH, TMC8, CHL1, CYP27C1, ITGA4, FSD1L, FECH, RALB, DOCK6, PPP2R2C, SYN3, TOX, DFFB, GCNT1, LMNA, GPC5, SDHAF3, A2M, RHBDL3, PRSS23, EXOG, AMZ2, HTR2B, PLEKHG4B, WNT7B, FERMT1, GNB1L, CNTN5, HSD17B2, DMBT1, BOP1, CLEC17A, MRPL50, C18orf32, RASGEF1A, CKAP4, PIGO, GZMB, GEMIN5, GAB3, NOP56, SMAD3, CDKL4, SEM1, CD300A

Column: 12916_2026_5020_MOESM1_ESM.xlsx-Table_S4_-_KEGG_pathways-non_Signif_Snw_Genes
Genes (33): NUP35, CDK4, NF2, GRB2, ATF2, CHEK1, PTK2, SMAD3, SHC1, SRC, CDKN1A, TP53, HADHB, PPP2CB, NOTCH1, BID, AKT1, SQSTM1, MAPK3, PLCG1, ACTB, CYFIP2, PIK3R1, PDPK1, RAB8A, BTRC, PPP2CA, MDM2, PAK2, FAS, ACTG1, TGFBR1, MAPK14

Column: 12916_2026_5020_MOESM1_ESM.xlsx-Table_S5_-_cellphoneDB-Unnamed_4
Genes (133): LRPAP1, COL8A1, PDGFB, PECAM1, PODXL, LAMC1, COL7A1, CCL5, LTB, CRLF2, PVR, WNT5A, IGF2, ICAM1, SEMA4C, LIF, COL19A1, NLGN2, COL4A4, AREG, TGFB1, COL12A1, PLAU, JAG1, PPIA, FBN1, HLA-E, MPZL1, TAFA5, SELPLG, APP, CNTN1, COL5A2, WNT5B, COL3A1, COL15A1, COL6A3, BTLA, COL4A1, SEMA6A, COL24A1, SEMA3F, WNT2B, VEGFB, CD47, CSF1, COL4A2, EDN1, PDGFC, ALCAM, THBS1, GJC1, CDH2, PTPRD, IL7, COL1A1, C3, HGF, SEMA4A, LAMA3, NCAM1, CD93, LGALS3, APLP2, JAM3, COL5A1, GAS6, MMP2, DLL1, WNT9A, CD44, COL1A2, CLSTN2, FN1, EFNB2, FGF2, CXCL2, DSC2, IL1B, SEMA7A, IL1RN, TGFA, TNFSF13B, TNF, IL6, LRFN5, BST2, IL1RAP, BMP6, CD248, CD274, CADM1, NECTIN3, AGRN, SEMA4D, NTN4, CD226, HLA-F, CLSTN1, CD55, COL27A1, SPP1, ANXA1, OSM, NECTIN2, EFNA5, CD58, VEGFC, COL18A1, IL1A, TGFB2, F11R, PTPRC, COL6A1, COL6A2, TNFSF10, BMP2, WNT7A, SEMA3C, LPAR1, VEGFA, CD99, EREG, TGM2, LAIR1, TNC, TNFSF4, COL26A1, HBEGF, NTN1, PLAUR, EFNA1, CLSTN3

Column: 12916_2026_5020_MOESM1_ESM.xlsx-Table_S5_-_cellphoneDB-Unnamed_5
Genes (107): KDR, PILRA, SFRP4, SELL, MET, EPHB6, PLXND1, TNFRSF1B, GRIA4, TNFRSF10B, CD226, TNFRSF13C, IGF2R, SIRPA, CD96, CD74, PLXNC1, CCR1, MPZL1, MRC1, NECTIN3, IL6R, SORL1, NECTIN2, FGFR1, NRP2, C5AR2, PPARA, LILRB4, CD80, PDGFRA, ESR1, CDH2, NOTCH1, EGFR, NRP1, SPN, TNFRSF10A, PTPRD, SORT1, NRCAM, ADGRG1, IL1RAP, ROR2, CD38, PTPRF, DSG2, ROR1, VSIR, PTPRS, PVR, MERTK, TNFRSF13B, AR, PLAUR, GRIK1, LILRB2, RORB, FPR1, EDNRB, AXL, EPHA4, BSG, UNC5B, CD6, CNR1, LILRA4, PLXNA4, TNFRSF21, TGFBR3, ADGRE5, IFNGR1, TNFRSF11B, PTPRC, TNFRSF14, TNFRSF10D, TNFRSF1A, EPHB2, CD22, LILRB1, NRXN3, C3AR1, TYROBP, FPR3, BMPR1A, CD46, GJC1, AGRN, NOTCH2, TNFRSF4, CNR2, FLT1, CADM1, CSF1R, PTGER4, KLRC2, CD36, PLXNB2, ADGRE2, CD2, ITGAL, PDGFRB, NOTCH3, DPP4, LTBR, EPHA2, FPR2

Column: 12916_2026_5020_MOESM1_ESM.xlsx-Table_S6_-_DEGs_DESeq2-gene_name
Genes (41): SPRR2B, ERAP2, RNASE7, VSIG10L, SLURP2, MUC21, KLK6, SLFNL1, RHCG, GJA4, WNT4, TUBA1A, PRSS27, KCNK5, ABCC5, KIR3DS1, DMBT1, ADARB2, ATP2A1, IL36A, TMEM198, SLC16A14, SERPINB13, SPRR1B, KIR2DS5, TGM5, SPRR2D, SPRR2F, FCGBP, SPRR2A, NKAIN1, S100A7, ZNF695, AKR1C2, LYNX1-SLURP2, CILP, SLC25A48, SPRR2E, FOCAD, MAL, AKR1C3

Column: 12916_2026_5020_MOESM1_ESM.xlsx-Table_S7_-_NEBULA_DEGs_DESeq2-Unnamed_0
Genes (97): CEP295, MMP12, MLXIPL, PLCL2, GEMIN5, HSD17B2, XDH, ZNF629, PPP2R2C, CKAP4, DPH5, FSD1L, ALCAM, CDKL4, ENTPD1, TOX, CHL1, RIGI, SERPINB2, PEMT, NDUFAF1, CYP27C1, RHBDL3, CLEC17A, SDHAF3, HAUS1, AMZ2, ATP8B4, SLC8A1, GALNT5, PARP11, HTRA1, DMBT1, ITGA4, PIGO, NOP56, SLIT3, HTR2B, IFIT3, SHANK3, CD300A, SIK1, SMC2, GALNT18, MEI1, PIK3CG, RABIF, MACROD2, RASGEF1A, MRPL50, NCAM1, PPIC, C2CD2, SLFN11, AKR1C2, SYN3, GAB3, SMARCA2, C18orf32, B4GALT7, TDRP, BOP1, RUNX3, PRSS23, WNT7B, KCNQ5, GNB1L, TMEM14A, DBT, PLEKHG4B, LMNA, RUVBL1, A2M, DOCK6, AKR1C1, EXOG, RALB, GCNT1, AMY2B, KCNK5, TPRG1, SEM1, SH3BGRL, SMAD3, FHOD3, TIMP2, C9orf40, GASK1B, TMC8, DRP2, FECH, ZNF696, FERMT1, WFS1, GZMB, DFFB, NKAPL

Column: 12916_2026_5020_MOESM2_ESM.pdf-91-Unnamed_0
Genes (6): MLXIPL, CEP295, SEM1, ART4, SHANK3, RHBDL3
